Paper: PMC6557598
Gene lists read by software from the paper's tables and supplementary files (Rummagene). Names were converted to human gene symbols, whatever the organism studied; row order is not kept.

Column: kepi-14-07-1603962-s002.xlsx-SupTab1-Unnamed_2; kepi-14-07-1603962.nxml--Variable
Caption: Supplemental Material
Genes (10): CCL19, CCL4, CX3CL1, CXCL1, CXCL11, CXCL13, CXCL9, MIA, TNFRSF4, WFDC2

Column: kepi-14-07-1603962-s002.xlsx-SupTab1-Unnamed_5
Caption: Supplemental Material
Genes (38): AHRR, AIM2, ATP6V1B2, BCL3, BTNL2, CAMP, CCL3, CDC42BPB, CRIM1, CYP2F1, DAPP1, ETV5, F2RL3, GPRIN3, IFIT2, MNDA, MTURN, MYO5C, NFE2L1, NLRC5, NOP58, NPFFR1, PCGF3, PIM1, PLEKHG2, PNPO, SBNO2, SCFD2, SELPLG, SLC29A3, SLC7A11, SOCS3, SRF, TLL2, TNFSF10, TRAF1, TRIM71, VMP1

Column: kepi-14-07-1603962-s002.xlsx-SupTab2-Unnamed_1
Caption: Supplemental Material
Genes (26): AR, CCL20, CCL4, CD160, CD40, CD6, CRP, CX3CL1, CXCL10, CXCL11, CXCL13, CXCL9, ERBB3, FASLG, LY9, MIA, MSLN, OSM, SLAMF1, TCL1A, TGFA, TNFRSF4, TNFRSF6B, TNFRSF9, TXLNA, WFDC2

Column: kepi-14-07-1603962-s002.xlsx-SupTab3-Unnamed_3
Caption: Supplemental Material
Genes (6): AHRR, CDC42BPB, CYP2F1, MNDA, NLRC5, VMP1

Column: kepi-14-07-1603962-s002.xlsx-SupTab3-Unnamed_6
Caption: Supplemental Material
Genes (19): CD160, CD40, CD6, CRP, CXCL10, CXCL11, CXCL13, CXCL9, FASLG, LY9, MIA, MSLN, OSM, SLAMF1, TCL1A, TGFA, TNFRSF6B, TNFRSF9, TXLNA
